Gene lists read by software from the paper's tables and supplementary files (Rummagene). Names were converted to human gene symbols, whatever the organism studied; row order is not kept.

Genes (10): CCL2, CCL5, CXCL10, IL17A, IL1RN, IL4, IL5, IL6, IL7, IL9
Column: ijms-25-09158.nxml-Table_7-PDR

Genes (7): CCL2, CXCL10, IL1RN, IL4, IL9, SLC7A4, TRD
Column: ijms-25-09158.nxml-Table_8-DME

Paper: PMC11394674
